Paper: PMC8910221
Source: Rummagene, which extracts columns of genes from supplementary tables. Genes are given as human symbols even where the study used another organism, and not in the table's order.

Column: ijms-23-02414.nxml--Protein_Symbol
Caption: mechanisms of the disease. In fact, as summarized in Figure 2 and detailed in **Table 4**  The list of the proteins identified in more than one study characterizing the blood proteomic signature of COVID-19A2MACTBAHSGALBC1RC5CFBCFHCFICRPCST3CTSBCTSLF9F10F12F13BFGAFGGGSNHRGHSPA8ITIH4KLKB1KNG1LGALS3BPLRG1MPOORM1PIGRPLGPRG4PROS1SERPINA1SERPINA3SERPINA10SERPINC1SERPINF2TFTTRVIMCCL2CCL7CCL8CD14CCL23CD274CHI3L1CXCL10CXCL11DEFA1HGFIL-10IL-18R1IL-6LBPLCN2LGALS9S100A11S100A12S100A8S100A9SAA1TGFB1TNFVEGFAAPOA1APOA2APOC1APOC3APODAPOL1APOMC8ACETPCFHR5FGBIGFALSITIH3PI16SAA2SAA4SCARB2
Genes (82): TTR PLG APOA2 PIGR SAA1 APOM CFB C5 A2M SCARB2 SERPINA1 CHI3L1 PRG4 LGALS3BP KLKB1 ALB CXCL10 LGALS9 TNF CST3 HSPA8 PI16 VIM PROS1 S100A11 DEFA1 APOD ORM1 IL6 C8A CFHR5 TF CTSL CFI AHSG CETP F13B CFH CCL23 ACTB SERPINC1 APOL1 GSN LBP C1R IGFALS LCN2 APOA1 CCL2 S100A8 SERPINA3 FGB CRP SERPINA10 F12 FGG IL10 CD274 CD14 FGA MPO CCL7 KNG1 APOC3 CXCL11 LRG1 CTSB ITIH4 F9 ITIH3 SAA2 CCL8 SERPINF2 APOC1 SAA4 S100A9 TGFB1 HRG HGF VEGFA F10 S100A12
